Paper: PMC11911006
Source: Rummagene, which extracts columns of genes from supplementary tables. Genes are given as human symbols even where the study used another organism, and not in the table's order.

Column: v1.xml-Table_1-Protein_Name
Genes (63): AARSD1, ABHD14B, AXIN1, AZU1, CA1, CA3, CASP3, CCL11, CCL14, CCL19, CCL20, CCL28, CCL7, CD40LG, CDH1, CDH17, CETN2, COL1A1, CRADD, DPEP1, EGF, EIF4B, FKBP5, FUT8, GDF15, GP6, GZMH, HMOX2, IFI30, IGFBP1, IL12RB1, IL32, ILKAP, ITGB2, KIFBP, KLK6, LEPR, MAD1L1, MB, MMP10, MPO, NAA10, NPM1, PCSK9, PLA2G7, PMVK, PPP3R1, PRTFDC1, PRTN3, PTPN1, REG1A, S100A12, SLAMF1, SRP14, SULT1A1, TBCB, TFF3, TGFBR3, TIMP1, TNFSF10, TNFSF14, TRRAP, WWP2
